Paper: PMC4081011
Source: Rummagene, which extracts columns of genes from supplementary tables. Genes are given as human symbols even where the study used another organism, and not in the table's order.

Column: pone.0097588.pdf-2-Unnamed_5
Genes (19): PIBF1 ZNF365 RHOH AGAP1 TLL1 TIMP3 ASCC1 SEMA3E CD28 SETBP1 PRDX5 CACNA1E MAK DENND6A MRPS31 EIF2AK2 FANCM ACTN4 EBAG9
